Gene lists read by software from the paper's tables and supplementary files (Rummagene). Names were converted to human gene symbols, whatever the organism studied; row order is not kept.

Genes (9): AOPEP, DENND1A, ERBB4, KRR1, PLGRKT, THADA, TOX3, YAP1, ZBTB16
Column: DataSheet_1.docx-0-Gene
Caption: and 1 was excluded (rs853854) for being palindromic with inter mediate allele frequencies ( **Supplementary Table 1**)  Click here for additional data file

Paper: PMC10050750
